Paper: PMC9721091
Gene lists read by software from the paper's tables and supplementary files (Rummagene). Names were converted to human gene symbols, whatever the organism studied; row order is not kept.

Column: FBA2-4-816.nxml--Primers
Caption: Total RNA was isolated from cells transiently transfected with scrambled shRNA control (**1**)  sequence of primers used for the real‐time PCRABCB1ABCG2βTrCP1c‐MycGLI1IGF2BP1HPRT1
Genes (5): HPRT1, ABCB1, ABCG2, GLI1, IGF2BP1
